Paper: PMC9750624
Source: Rummagene, which extracts columns of genes from supplementary tables. Genes are given as human symbols even where the study used another organism, and not in the table's order.

Column: medi-101-e31854.nxml--Gene
Caption: results were promising. The analysis involved a total number of 27 data sets. For FNDC**1**  Datasets of FNDC family in breast cancerFNDC1FNDC3AFNDC3BFNDC4FNDC6FNDC8
Genes (6): FNDC1, FNDC3A, FNDC3B, FNDC4, FNDC8, IL20RB
